Gene lists read by software from the paper's tables and supplementary files (Rummagene). Names were converted to human gene symbols, whatever the organism studied; row order is not kept.

Genes (184): FBP1, NMRAL1, MSRA, STX7, BDH1, ILF3, EEA1, SLC4A7, SNRPB2, VPS4B, EIF3A, GSTZ1, SCAMP1, NHERF1, ITGA5, BCL10, SCYL1, NAGA, COMMD5, GLB1, MIF, GRSF1, ACOD1, LAMTOR1, BLMH, TIMCC, RPLP0, FAP, SNX4, ARFIP1, ENAH, ASS1, ABHD12, RGCC, GID8, SNX18, PBLD, SRP19, ZNFX1, SNTB1, RAE1, ACAT2, DCUN1D1, NUP93, FAM107B, APOA1, RPS17, COPS4, ETF1, KCTD12, HYPK, THRAP3, MGST1, GBP7, DPP4, EIF3F, CTSZ, RPS15, STAT1, CDC42EP4, JUND, SNX9, SEPTIN9, CAPRIN1, API5, EIF4H, CDH2, SMPD1, SUN2, PSMD7, EFHD1, LIPA, NMT1, TTR, CCDC25, CSE1L, IDH3G, SUCLG2, OSBPL11, CYTH1, STK26, PPCS, ELOC, MEAK7, PCNA, NUP62, STAB1, PSMA5, STMN1, HSPA1A, SYK, CAT, RAB18, EHD3, PSMB1, VTN, BMP2K, MYO1G, EVL, ITGB5, ENTPD1, SMARCA5, ANKFY1, INF2, NAMPT, INPP5D, ERGIC1, VCL, SULT1E1, SQSTM1, UBE2H, SPCS3, HPCAL1, FERMT1, TAP2, MARCKSL1, EPB41L2, SLC2A3, ACLY, PTTG1IP, MARCKS, TOM1, SCPEP1, PSMD4, ALDH2, DNASE2, POLR2I, IFIH1, NPC1, FYB1, ZNF207, IFITM3, HNRNPH2, EIF4G1, ACSF2, PPP3R1, AP3S1, ELMO1, GUSB, CTSA, SEC23A, FLOT2, OSBPL8, ITGA6, EIF2A, PPP2R5A, ADRM1, OXCT1, BIN2, RAB14, PPIE, HOOK3, PLIN2, PXN, GGA1, SRP14, CERT1, GNAI1, PRDX1, HEXA, PACSIN2, TARDBP, IARS2, GALNS, DAD1, RNH1, ACP5, KCNN3, SH3KBP1, NME2, SNX3, PDXK, RIN3, ARPC2, VAV3, CDC50A, GORASP2, RETSAT, GGH, UNC13D, PSMB3, STX16, ACSL1, MATK
Column: 41598_2021_89810_MOESM7_ESM.xlsx-unique_DEPs-Original_symbol; 41598_2021_89810_MOESM6_ESM.xlsx-VENN_designation-Original_symbol
Caption: Supplementary Information 7

Genes (182): OXCT1, GRSF1, MARCKSL1, GNAI1, BDH1, IFIH1, SUN2, INPP5D, RAE1, MEAK7, IARS2, IFITM3, MIF, HNRNPH2, FYB1, STX7, RGCC, SLC2A3, NUP62, SNRPB2, TIMCC, IDH3G, CYTH1, ADRM1, TTC38, DCUN1D1, CCDC25, HPCAL1, NMRAL1, NPC1, FAM107B, TARDBP, DNASE2B, ITGA6, ASS1, EIF3A, CTSZ, GSTZ1, PPIE, ABHD12, KCTD12, CSE1L, HYPK, MGST1, GGA1, CDC50A, LAMTOR1, KCNN3, ACOD1, ITGB5, ACAT2, PXN, GGH, PPP3R1, RNH1, RAB14, OSBPL8, CDH2, INF2, EIF3F, GALNS, RAB18, ETF1, PPCS, VCL, APOA1, MYO1G, ILF3, OSBPL11, STX16, ENAH, SPCS3, SULT1E1, PSMD4, ERGIC1, HEXA, SNX4, TOM1, EIF4H, SMPD1, GUSB, DNM2, SCAMP1, PACSIN2, RIN3, CDC42EP4, GORASP2, PSMB1, MSRA, ALDH2, THRAP3, NMT1, CAT, BCL10, NAGA, FERMT1, FBP1, SH3KBP1, ELMO1, ARPC2, PTTG1IP, UNC13D, PRDX1, CAMP, TAP2, RPLP0, SEC23A, EIF2A, DAD1, SCPEP1, CAPRIN1, PPP2R5A, EHD3, ANKFY1, UBE2H, PBLD, HOOK3, SQSTM1, PSMA5, STMN1, LIPA, CERT1, ZNF207, ENTPD1, PSMD7, STAT1, NAMPT, BLMH, POLR2I, PLIN2, DPP4, SNX3, NHERF1, COMMD5, MATK, EVL, GAA, VAV3, BMP2K, TTR, NME2, ELOC, FAP, SNX9, STK26, EFHD1, RPS17, ACLY, SRP14, VPS4B, PCNA, EPB41L2, VTN, SRP19, SLC4A7, PDXK, RETSAT, SNX18, SEPTIN9, API5, BIN2, GID8, STAB1, FLOT2, EIF4G1, SUCLG2, ACSF2, ZNFX1, HSPA2, SMARCA5, SYK, EEA1, AP3S1, NUP93, PSMB3, SNTB1, ARFIP1, GLB1, RPS15, CTSA, COPS4, ACSL1
Column: 41598_2021_89810_MOESM7_ESM.xlsx-unique_DEPs-STRING_identifier; 41598_2021_89810_MOESM6_ESM.xlsx-VENN_designation-Chicken_STRING_symbol
Caption: Supplementary Information 7

Genes (16): VAV3, CAMP, STAT1, TTR, SEPTIN9, SNX3, MGST1, EHD3, DAD1, PSMB1, RIN3, SRP14, GALNS, COPS4, PRDX1, BDH1
Column: 41598_2021_89810_MOESM7_ESM.xlsx-STRING_network_clusters-Proteins
Caption: Supplementary Information 7

Genes (16): FYB1, STX7, NAGA, PSMD7, TOM1, IFIH1, CDC42EP4, POLR2I, PACSIN2, RAE1, RPS15, SPCS3, SYK, APOA1, OXCT1, CAT
Column: 41598_2021_89810_MOESM7_ESM.xlsx-STRING_network_clusters-Unnamed_4
Caption: Supplementary Information 7

Genes (10): SH3KBP1, ELMO1, CDH2, MYO1G, NUP62, ACAT2, PPP2R5A, GLB1, SCAMP1, NME2
Column: 41598_2021_89810_MOESM7_ESM.xlsx-STRING_network_clusters-Unnamed_5
Caption: Supplementary Information 7

Genes (10): SMARCA5, ARPC2, MATK, ADRM1, PXN, CTSA, CDC50A, SUCLG2, EIF4G1, NUP93
Column: 41598_2021_89810_MOESM7_ESM.xlsx-STRING_network_clusters-Unnamed_6
Caption: Supplementary Information 7

Genes (8): SLC2A3, SNX18, ITGA6, SNRPB2, ETF1, IDH3G, HEXA, PSMA5
Column: 41598_2021_89810_MOESM7_ESM.xlsx-STRING_network_clusters-Unnamed_7
Caption: Supplementary Information 7

Genes (7): RAB14, HNRNPH2, PSMB3, SNX9, GUSB, VTN, EIF2A
Column: 41598_2021_89810_MOESM7_ESM.xlsx-STRING_network_clusters-Unnamed_8
Caption: Supplementary Information 7

Genes (6): AP3S1, ACLY, PPIE, PSMD4, ITGB5, RPS17
Column: 41598_2021_89810_MOESM7_ESM.xlsx-STRING_network_clusters-Unnamed_9
Caption: Supplementary Information 7

Genes (16): RPS15, SRP19, PBLD, HOOK3, APOA1, SYK, GBP7, ARFIP1, EPB41L2, ACAT2, ACSL1, SEPTIN9, PSMB1, DAD1, PLIN2, GAPDH
Column: 41598_2021_89810_MOESM5_ESM.docx-0-Gene
Caption: Supplementary Information 5

Genes (44): NAMPT, SQSTM1, POLR2I, CAPRIN1, SNTB1, NHERF1, MGST1, PPP2R5A, TAP2, CERT1, ACSL1, ZNFX1, EHD3, PPP3R1, PSMD4, GGA1, PSMB3, ACLY, TTR, VTN, VPS4B, FLOT2, PACSIN2, NMT1, UBE2H, GID8, PRDX1, NMRAL1, KCTD12, SLC2A3, EVL, ASS1, MARCKSL1, UNC13D, HYPK, APOA1, ARFIP1, STAT1, RAB18, FERMT1, EFHD1, ACOD1, API5, CDC42EP4
Column: 41598_2021_89810_MOESM4_ESM.xlsx-LPS_UP-SYMBOL
Caption: Supplementary Information 4

Genes (30): MARCKS, SNX3, GLB1, BCL10, STMN1, INPP5D, INF2, NAGA, FBP1, DPP4, ITGA6, STX7, SRP14, ERGIC1, NPC1, GSTZ1, ACP5, PTTG1IP, SNX4, STAB1, NUP93, SPCS3, FAP, STX16, ELMO1, ARPC2, ABHD12, RAE1, HSPA1A, CSE1L
Column: 41598_2021_89810_MOESM4_ESM.xlsx-LPS_DOWN-SYMBOL
Caption: Supplementary Information 4

Genes (9): TOM1, HOOK3, SYK, SRP19, COPS4, BDH1, RETSAT, MEAK7, PCNA
Column: 41598_2021_89810_MOESM4_ESM.xlsx-ANT_UP-SYMBOL
Caption: Supplementary Information 4

Genes (5): STK26, MYO1G, STX16, SNX9, GRSF1
Column: 41598_2021_89810_MOESM4_ESM.xlsx-ANT_DOWN-SYMBOL
Caption: Supplementary Information 4

Genes (21): ARFIP1, ELOC, RPS15, LIPA, TARDBP, MIF, HNRNPH2, PSMA5, NME2, RPLP0, PSMD7, GGH, ACAT2, OXCT1, CDC50A, PLIN2, SUCLG2, IFITM3, DAD1, NAGA, PSMB1
Column: 41598_2021_89810_MOESM4_ESM.xlsx-VAC_UP-SYMBOL
Caption: Supplementary Information 4

Genes (21): SUN2, VCL, JUND, NUP62, APOA1, SNRPB2, STMN1, ANKFY1, RPS17, ELMO1, CDH2, DNM2, BMP2K, ILF3, RAB14, THRAP3, OSBPL11, SEC23A, GORASP2, PXN, VAV3
Column: 41598_2021_89810_MOESM4_ESM.xlsx-VAC_DOWN-SYMBOL
Caption: Supplementary Information 4

Genes (1556): LZIC, LONP1, PSMA3, ACTR1A, RAB7A, TARDBP, TPI1, SNRNP200, CCDC51, ATP6V1C1, CLPP, UGGT1, RPS17, LUC7L3, LSS, RAB14, UBAP2L, UQCRFS1, SEPTIN11, IFIH1, NUDT16L1, EIF5, AP1B1, ACOT13, RALB, CTNNBL1, RPA2, UBC, MRPL41, NAA15, ACBD7, MYL6, SNX4, RBM12, MOV10, NUP153, LMAN2, IMPDH2, CLTCL1, EHD4, CAPG, CD99, IFI35, SMARCD1, LECT2, HNRNPDL, MPST, RHEB, BDH1, EIF3A, ITGAD, SASH3, PARP14, NDUFS3, CLTB, BZW1, NDUFS2, MRPL9, S100A6, HNRNPAB, ARHGAP1, NDUFV2, EEF1E1, CIAPIN1, HOOK3, VPS16, DDHD1, PDHB, MECR, GOLGA4, PSMD1, PGD, TKFC, VWA8, RAB1B, NMT1, LAMP1, IWS1, DDX18, ESD, CD320, MRPL10, SGTA, RNPEP, RPL6, PAK2, PDHA1, BLMH, ACAT2, RPRD2, RIC8A, LSM5, CELF2, RPS23, GLOD4, RUFY1, VAV3, RAB33B, TRAP1, S100A10, GSTZ1, TIMM13, IPO7, DPP4, GPD1L, UFC1, ACAP2, ASXL3, GAS7, EIF2S3, SMNDC1, PEBP1, RPL32, MSN, CTSK, MAP4, MPEG1, RPL3, SH3KBP1, IDH1, OGDH, LTA4H, ATP5PB, GK, VPS39, BZW2, YWHAZ, TIA1, TAP2, RAB8A, RPS8, NUP107, RTN3, NDUFS8, CTNNA1, TARS3, SRC, AHSA1, CMPK1, ATRX, IMPA1, FNTA, IVD, PSPC1, YWHAG, UBXN4, PRKCH, CHTOP, NDUFB6, SMARCE1, NAXE, COPS3, GSN, SON, AIFM1, SLC2A14, HSPA1A, RPL10A, PSMC6, NSFL1C, ACOT7, NOP16, LDHA, MOSPD2, COMMD1, RPS10, SLC12A9, NOMO3, CORO7, GOT1, SRP54, CD74, GPR107, PRPF4, EFTUD2, HNRNPA1, CSE1L, SUMO3, PGRMC1, DNAJC19, COX4I1, CYRIB, COPG2, RBMX, IPO5, LYZ, ECHS1, PSMD11, APRT, STAM2, OSTF1, TMX3, ILF3, TMED2, ACP2, COX6C, FAM120A, CAB39, EIF3J, RRBP1, RPN2, CD44, GSTO1, TFAM, RPL13, SUCLG2, VDAC3, SCAMP2, DNM1, POLDIP3, FAM107B, FAP, VTA1, GCN1, CSTB, PRDX6, PGM3, LMNB2, BSG, ACSL1, ARFGEF1, PNN, MYL12B, NAP1L1, CDC37, FARSA, SLC16A1, SDHB, GALNS, ENTPD1, PARP12, ELOC, ABCA1, OPA1, CTSC, PAPSS1, MED4, ZMPSTE24, SEC23IP, ALDH7A1, HSPE1, RAB17, LARS1, SSBP1, ABI1, MIA3, API5, SRPRB, ATP1B3, EIF4G1, SNX3, LYPLA1, VPS45, SERPINH1, EMC8, ENO3, XDH, GLRX5, NDUFB5, EIF2A, CHCHD2, AP2B1, STX16, BCAT1, CNOT1, PRDX3, SRSF2, IL16, SF3A3, SCIN, WFS1, CNNM2, GALM, HSPA4, EIF3L, SQLE, ARFIP1, RIDA, SQSTM1, FERMT1, AK2, ATP6V0D2, ACSS1, CCDC93, GEMIN5, PDIA6, LRP1, RNPS1, SGK3, NPC1, CYB5A, PSMC1, EFL1, RAB5B, ACP5, HYOU1, RPL23, XPNPEP1, PRPF8, DDX5, SARAF, WDFY4, BTF3L4, GALE, PSME3, NONO, AP2M1, ETF1, MRPS31, DSTN, HDHD5, UBA6, MICAL2, STMN1, ILF2, ABCE1, CYCS, FASN, LBP, DOCK2, RPL9, FUCA2, THOP1, BANF1, LGALS8, LRRC59, SCPEP1, STIM1, SLC7A3, SRPK1, YWHAQ, ACAT1, PLBD2, TCEA1, ATP5IF1, VPS37B, ACOT11, BCL10, SRRM1, RPS29, GOSR1, RHOC, GRPEL1, MPO, EIF4G2, AFG3L2, ACADS, GOLGA5, VAMP3, RPS19, COMT, DBNL, HMGN5, STAT1, COPS2, COL1A1, PAFAH1B2, SKIC2, XPO1, PSMD7, CYBB, PLOD1, PRDX4, DECR1, MAT2B, EIF4A3, CTSZ, AGPS, FN1, CSK, GNPDA1, NUP50, MVD, GBP1, OXCT1, RAB5C, HNRNPL, SLC3A2, PIK3R1, HPGDS, JUND, TOM1L2, PDXK, DBI, ARFGAP2, GNPTAB, TMED5, IDH3G, FOSL2, PTPRC, ZNFX1, ATP6V1C2, LYN, PTPRE, HIP1, ATP13A1, CDK5RAP3, SMC3, PPA2, HNRNPM, PSMB1, SNRPE, RAB21, APOO, PCYOX1, USO1, RPL36, RPS15A, IDH3A, SEL1L, SRI, HSP90AA1, NANS, PCYT1A, HPGD, NCF2, NADK, PGAM1, CALD1, NT5C1B, H6PD, PLA2G7, GOSR2, H2AZ2, PSMB5, CCDC47, CARS1, GALNT2, SF3B4, STIP1, NHERF1, PDIA3, ARCN1, TTR, SNRNP40, STK3, NUCLEOLIN, GDA, SPCS1, CYFIP1, SRSF6, RBM47, ADH5, EDF1, RNASET2, LRRFIP2, NCLN, CS, BIN2, HNRNPU, EXOC2, VAPA, PMPCA, SRP19, OCIAD1, SERPINB10, MYO18A, HMGB3, RPS7, HSD17B4, CYP4V2, AP3S1, ATP6V0D1, MVP, LASP1, TMX4, CUX1, THYN1, CRK, NUP205, RCN2, TBC1D10A, ADSS2, ARPC5, CDC42, CARMIL1, LAMTOR5, FCHSD1, TBC1D2B, MIA2, WIPF1, KHSRP, F13A1, CEBPB, NUP210, COMTD1, NOP58, RAP1B, PPP3R1, SYNE3, EIF4G3, PPP2R2A, CFL2, CAT, WASHC2C, SNRPD2, ZNF207, NUP35, PLPBP, UFM1, RBM8A, TPD52L2, RPL22, LPCAT2, SAMM50, FBP1, HSD17B12, NCKAP1L, CREB1, MICOS13, UFD1, NDUFA12, OSBPL11, PRKAR2A, DHX15, IARS2, VDAC1, ITSN1, EIF3E, YME1L1, NUP98, CCT5, PITRM1, TXN, MEAK7, ATP6V1B2, FKBP4, SCFD1, SMPD1, GOLM2, PGM2, PPIB, CNPY2, HMGCL, STT3A, TBCA, COG2, NUP155, PIP4K2A, SLC25A3, INF2, ALDH18A1, ARPC4, VAMP4, CARD9, PDCD5, SEC22B, RPA1, RAB10, FECH, PXN, SEC16A, CCDC102B, ATP5MF, PTGR1, BMP2K, EIF3G, ARSB, PGRMC2, IFI30, AP1M1, COPS8, GOLPH3, LSM3, UBASH3B, DDX42, RPL7, MYO1G, ERLIN2, PTPN11, PGM1, AADAC, UBE2Q1, MIX23, WDR44, PRPSAP2, ABCD2, PPM1A, HCLS1, PPA1, SPTAN1, ACAA2, LEMD2, ZNF326, SSB, DDX19B, CACYBP, ATP5PF, NIBAN1, EIF4A2, HPCAL1, NPLOC4, LMNB1, SLC16A3, ARPC2, CLIC4, NUP214, OSTM1, HSPA9, STK10, CTSV, IAH1, PDCD2L, HSP90B1, DDOST, NAGA, HNRNPK, SCAMP3, IK, PISD, HAGH, MRPL12, ARL8B, NDUFS6, RPS24, DDX6, SNRPA1, UCHL5, FUNDC2, MRPL28, NARF, CCT6A, VBP1, SPCS2, PFKP, PSMD6, USP24, MYOF, GSTK1, PPP1R12A, MTPAP, MIF, ATP6V1H, SEPTIN9, SRSF1, RBM39, RAB9A, RPS25, PRKCB, SPAG9, HSPD1, FLNB, HP1BP3, COMMD6, ACSF2, TXNDC12, ARF4, ACAD9, QTRT2, TXNRD1, OSBPL8, PLEK, GFPT1, STK26, WAPL, GBE1, RPL11, ABHD12, WDR1, MRPS9, WNK1, SCAMP1, CSDE1, ACP1, DNAJC13, C1QBP, GLIPR2, YWHAE, ATP1B1, GUK1, MRPS27, DDX23, CTSA, TES, SRP14, SRSF11, HIBCH, DDX39B, LGALS3, AARS1, DNAJC5, AGA, GOLGA2, BAIAP2L1, ROCK1, BAK1, SNAP23, ATOX1, COPS5, SH3BGRL, TAP1, ASMTL, PRDX1, HSDL2, STX2, FKBP1A, CPOX, TOMM22, PTTG1IP, MPHOSPH10, NDUFA5, FARSB, ATP5F1B, CHMP4B, SLC26A5, SRSF7, RPL12, FYN, LMNA, PLBD1, TSN, RAE1, CAPZA1, RAD23B, RPL34, NPM1, HDLBP, YWHAH, SPI1, DNPEP, GLRX, STX8, PUF60, MRPL1, ALDH4A1, RAB8B, USP7, MRPL15, PPP1CA, PRCP, SMAP2, PPP1R21, OLA1, COLEC12, ACTN1, PDS5A, KTN1, APOA1, ECI1, CHMP5, UMPS, RIN3, CTBP1, RCC1, RNH1, ITPR2, TOM1, COPS4, EIF1, ATP5F1D, EEA1, OSBPL9, HPRT1, SFXN1, ALDH3A2, NUP93, RPL30, FKBP15, RPS6KA3, EWSR1, MTHFD1L, NOP56, CLPX, EIF2S1, RPL15, NDUFA9, SEPTIN7, RPS2, EML4, CAPN2, HMOX2, IARS1, SNRPD1, PSMD4, KLC4, TXNDC17, CDH2, PKN2, MAN2A1, GLRX3, PTPN2, FABP7, HSBP1, ANXA2, EDC4, ITGA6, GPD2, PLD3, SERPINB2, CSRP1, GOLGB1, COPB1, YARS1, MAP2K3, ANXA6, NUP133, CTNNB1, SUMF2, EVL, SSRP1, GSS, ADRM1, ZC3H15, PSMC3, COPZ1, MAP7D1, SUGT1, RACK1, TOMM34, PTMA, SF3A2, GDI2, CAMK2D, ATP1A1, PGK1, KIF5B, TIMCC, AUH, PRPS1, OGA, GID8, SCCPDH, SDF2, MICALL1, STAT6, CDC42EP4, RPL14, TCIRG1, CORO1C, SGSH, PPP2R5A, RPL37A, P4HB, PSMD3, ANXA4, PTPN1, TUFM, SKP1, MDH1, ASNS, CAPZA2, RANGAP1, IFITM3, RP2, APOOL, EIF4H, PSMD12, RHOG, ESYT2, G3BP1, ANXA5, LARP4B, ARHGAP45, DYNC1H1, DLD, HNRNPH3, ETFA, RPL28, TRA2B, RPS15, TACC3, RPS16, TFG, HNRNPR, MYO1E, SNX12, PFDN2, ARL6IP5, ALAD, NDUFAF4, PSMC5, POR, HMGN1, EIF3H, MATK, STXBP1, SHC1, SMU1, CYRIA, MCCC2, SSR4, NUTF2, PCCB, MRI1, NDUFV1, ATP2A2, CCT8, ALYREF, GGA1, PSTPIP1, PSMA5, SPG21, TMEM230, EXOC7, CRYM, COPB2, ACAA1, CNN3, RTN4, EMC2, GLS, FKBP8, ACOD1, FKBP3, CHP1, LNPEP, SDR16C5, PI4K2A, HMBS, SLC4A7, PRPF40A, GRB2, NPL, STOM, MFF, SF3B1, CEP170, EFHD1, MSRA, STAU1, MTHFD1, MIMS1, PREB, ARPC3, DDX1, RPS5, IMMT, WASHC1, TXNL1, COL6A3, GBP7, MTPN, SOAT1, EFHD2, PSMA4, YBX3, TRIM54, GSTM2, PSMB2, PRRC1, CTH, SDHA, SFXN3, IL1RN, EIF4B, PFN2, NOLC1, PCNA, RPLP2, PFDN4, TBXAS1, RAB12, FDPS, RAB18, SEC24C, PLEKHO2, SEC23A, PSMD13, SQOR, ADI1, RANBP1, MSI2, MARCKSL1, KCTD12, TRIP11, RPS21, SNX27, PDCD10, RSU1, SH3BGRL3, GAPDH, ZC3HAV1, MACROH2A1, RMDN1, RAB5A, GLO1, LY86, CBX3, BASP1, NAT10, RPL24, RBBP4, CD300LG, RPS3, ST13, ADAR, CAP1, ACADL, PHB2, HNRNPA2B1, GSR, RPL35, AHCY, HNRNPD, LCP2, GMPPB, CPSF6, CALR, RBM14, MYCBP, DDX46, RPL27A, HDAC1, CYBA, UQCRQ, FABP5, CERT1, PIN4, SLK, PPP1R7, GLUD1, MAPRE1, IQGAP3, SPATS2, CNP, PA2G4, GAS6, ERO1A, DAD1, UNC13D, CYTH1, CRKL, DEK, EEF1B2, MXRA7, FYB1, SF3B3, MAPRE2, SNX5, OSBP, RCSD1, STK4, LGMN, PSMD10, CRELD2, HSP90AB1, DNAJA2, LBR, CA2, EEF1D, SNX9, EIF3B, IDE, BDH2, SLC25A24, GAK, RPN1, SCARB2, TMOD3, ERAP1, TRABD, PRKACB, THRAP3, TST, IGF2BP3, ERP44, TPD52, WASF2, ATP6V1E1, TOMM70, ATP6V1G1, DPP7, SNX1, USP5, MRPS26, ZYX, GNA13, DDB1, KLC1, SLC25A11, GALC, WASHC4, PLXNB2, AOAH, PRPF19, ITGB3, MRPS35, ALDH5A1, STAB1, GLB1, UBE2K, EZR, PGAM5, DYNLT1, TCERG1, LAP3, AMACR, RAB2A, PTGES3, RSL1D1, NACA, RPS14, PGLS, DDX17, SUB1, EIF2B3, SMARCA5, SULT1E1, UFL1, DNAJC3, CSTA, NEDD8, DKC1, GSK3B, GRK2, VTN, CSNK2A1, PAFAH1B1, NPEPL1, SFPQ, REEP5, ATP2B4, CCT2, RBMS1, CLUH, RABEP1, KCNN3, SNRPB, MYH10, WDR91, MICU1, HOMER3, ABCA3, PBLD, ROCK2, UQCRB, RAD23A, HMGB1, EIF1AY, PPIA, PIP4K2C, ACO2, NFS1, STAT3, CLTC, SSR1, HEXB, SYNCRIP, SEC61B, MOGS, AP3D1, PSMD14, HSPH1, EPN2, HDGF, PPT1, CNN2, ME1, PRPF3, ATP6V1D, FTH1, NNT, SKAP2, ERH, UBA5, TRIM25, UBQLN1, FLOT2, SYAP1, DCTN3, SYK, RAB31, CHCHD3, SLC25A6, SPECC1, FES, VAMP7, MYO1F, DLAT, RBP7, UPF1, RPL7A, TTC1, PPM1G, PSMA6, HGS, FNBP1, MAPKAPK2, PLAA, NMRAL1, PSMB3, BNIP1, JPT2, SNX13, COMMD5, GART, PLIN4, NDUFV3, ARSA, SNRPB2, PDCD6, UBE2V1, SH3GLB1, C1QA, DAZAP1, RUVBL1, ALDH6A1, SNX2, RBM5, AHNAK2, ARPP19, AP3B1, GNAI2, U2AF1, LARP1, TOR1B, ASAP1, UBE2L3, ECI2, NDUFB10, ENO1, EIF5B, PPP6R2, TTLL12, SHTN1, CD36, TOR1AIP1, PABPC1, H1-10, PDIA5, ATG3, HK1, ERGIC1, ERP29, UAP1L1, TM9SF2, STRAP, DNASE2, ITGB1, ALDH9A1, UBE2H, RPLP0, TPR, CTTN, ARID1A, CPPED1, HSPA5, TMEM214, TAGLN, AACS, RPSA, CAPRIN1, GIGYF2, DENND4C, GORASP2, ATP6AP1, SUCLG1, SEC11C, SRSF3, SPP1, SLC12A4, ATP5F1C, MRPS5, MGST1, PAF1, ACTL6A, PIK3R2, SUN2, CLASP2, TBC1D5, ARHGAP17, STX12, ATXN2, ATP6V0A1, CYB5B, DNAJB11, DHRS7, ADSL, TUBG1, RBBP6, VIM, ALDH2, RPL31, POLR2I, EIF3D, FERMT2, CDC50A, ACTR3, DDT, SRP72, SPTBN1, PARK7, KPNB1, SCYL1, SDCBP, SMC1A, RPL23A, PSMA1, ANXA7, COTL1, SEC13, STX7, WASF3, PACSIN3, GOT2, VPS29, DDX3X, DNAJC11, BTK, ARHGAP18, PDAP1, COX5A, IQGAP2, C4BPA, CLIC2, STXBP5, SWAP70, FAM3C, AKR7A2, PPP2R5E, NPTN, EIF3I, CLNS1A, HPS5, INPP5D, ELAVL1, NFU1, CYB5R3, RGS10, PCK2, CTSD, SNRPC, TOP2B, RAB35, CKAP5, CCT3, SURF4, BIN1, ELMO1, TGM3, CHCHD6, EIF3M, MARCKS, TOLLIP, LRPPRC, DCUN1D1, GOLGA3, MACF1, TRIP12, LUC7L2, CTSG, GCLC, STT3B, MDH2, FAM114A2, MYO9B, LPP, AATF, BCAP29, ATP6V1A, MYH11, NUDC, ATP6V0E1, VCL, NSF, PKM, PACSIN2, PFDN5, CDC5L, ASS1, GGH, SCLY, RPS13, MAP1S, PPIG, TKT, R3HCC1, VPS4B, TUBA4B, TXNDC5, MAN2B2, GNG2, SAR1A, NEK6, LSM8, EMC7, STAT5B, RPS26, LETM1, EPB41L2, RPRD1B, TBC1D15, CAPZB, HEXA, PSAP, OTUB1, RAN, PPIE, MPP1, SAE1, CD200R1, EPB41, L2HGDH, COQ3, AIMP1, CPT1A, RPL27, DYNC1LI1, MYH9, HMOX1, CBX1, CSTF2, ANP32A, HYPK, DEGS1, ECH1, RPS28, ATP5PD, IGF2BP2, RETSAT, MATR3, COMMD9, TOP1, NDUFS4, SF3A1, ACSS2, PTCD3, AKR1A1, ARID3A, CNDP1, EPS15L1, SCP2, FHOD1, EMC3, RAB32, ITGB5, ITFG1, PPID, PFDN1, SNTB1, ATXN3, PITHD1, TUBAL3, RPL4, APMAP, GIPC3, LDHB, CLTA, CLU, P4HA1, SH3GL1, WDR81, PIGS, STX6, RDH12, PREP, CDV3, VPS26A, PSMA2, LSP1, CCDC25, NMI, DCTN1, CPT2, PPCS, MAP7D3, KGD4, TCP1, PCCA, MAPK1, SNX6, NUP62, DNAJC8, APPL2, GGA2, ARHGDIB, CCT7, MTAP, ATP5PO, LRPAP1, RBM25, ACO1, DYNC1I2, GPRIN3, VTI1B, ACTR2, RPS4X, PAICS, LIMA1, PDCD6IP, PMM2, EIF2B5, HNRNPA3, LPL, RTCB, LNPK, RPL38, PLOD2, RDX, NAMPT, ECSIT, ALDOC, ARPC1B, HADH, MTDH, CUL3, SEPTIN5, HMGB2, AP2A2, PIEZO1, PSMA7, EXOC3, TUBA3E, ARHGDIA, ARF6, TIMM44, AGFG1, SPCS3, UQCRC2, RAB6A, HIBADH, PLEKHO1, PHB1, ZPR1, SPART, HK2, PSMF1, SOD2, YWHAB, CAND2, HSD17B10, RPS12, VDAC2, GNB4, OAT, GSPT1, PRKAR1A, MAOA, CYB5R2, GLMP, RPS3A, ARHGEF6, NAPG, NIBAN2, ATL2, NAXD, ATIC, EIF3F, RPL19, ARHGAP12, FH, RAC2, MCFD2, RPS6, UGT2A1, GIMAP5, RPL8, ATP5MG, CLIP1, TLN1, NAPA, PEF1, GNS, ANKFY1, TBCD, COPE
Column: 41598_2021_89810_MOESM2_ESM.xlsx-sample_CR_ratios-Symbol; 41598_2021_89810_MOESM2_ESM.xlsx-log2_norm_ratios-Symbol; 41598_2021_89810_MOESM2_ESM.xlsx-identification_qual_DEPs-Symbol; 41598_2021_89810_MOESM2_ESM.xlsx-identification_quant_DEPs-Symbol; 41598_2021_89810_MOESM3_ESM.xlsx-FDR-adj_p-values-Symbol
Caption: Supplementary Information 2

Genes (195): API5, CAT, BMP2K, PSMB3, VPS4B, OSBPL8, ANKFY1, RAB18, OXCT1, STMN1, MGST1, FYB1, STAB1, RPS17, HSPA4, DNASE2, SUN2, HYPK, GALNS, SMPD1, RETSAT, INF2, ACSL1, INPP5D, SEC23A, CAPRIN1, PSMD4, LIPA, IFIH1, EHD3, ILF3, ASS1, PXN, ASL, ALDH2, HNRNPH2, SULT1E1, GAA, PPP3R1, GNAI1, EIF3A, FLOT2, EPB41L2, ACSF2, SQSTM1, ENAH, GGH, SCPEP1, SH3KBP1, ITGA6, ARPC2, FBP1, ACLY, BDH1, VAV3, ZNF207, STK26, SNX18, PPP2R5A, TARDBP, LAMTOR1, IARS2, AP3S1, ACOD1, BLMH, SUCLG2, SCYL1, MIF, DCUN1D1, NUP62, MEAK7, ETF1, CERT1, EEA1, CDC50A, SPCS3, EIF4G1, DPP4, CSE1L, HOOK3, GSTM3, PBLD, ENTPD1, TTC38, PSMA5, EVL, ABHD12, BIN2, GRSF1, HPCAL1, TOM1, ELOC, RIN3, PPCS, MARCKS, PML, SNX4, STX16, RPS15, TTR, FERMT1, GGA1, VCL, CCDC25, PPIE, IDH3G, MATK, PC, NMRAL1, SNX3, PTTG1IP, CDC42EP4, GBP7, CYTH1, SCAMP1, ZNFX1, MYO1G, NAGA, SMARCA5, SLC4A7, PDXK, SRP14, UNC13D, GSTZ1, STX7, PLIN2, NME2, VTN, NMT1, BCL10, KCTD12, ELMO1, RPLP0, SEPTIN9, POLR2I, GID8, H4C6, ACP5, HEXA, SNX9, ITGB5, TAP2, PCNA, GORASP2, SYK, NPC1, TIMCC, EML3, RAE1, CTSZ, ERGIC1, SNRPB2, EIF3F, SRP19, DAD1, STAT1, ARFIP1, IFITM3, OSBPL11, JUND, SNTB1, CTSA, RAB14, FAP, COMMD5, RGCC, ACAT2, DNM2, PSMD7, APOA1, NHERF1, CAMP, NAMPT, PACSIN2, SLC2A3, COPS4, EIF2A, CDH2, GLB1, MARCKSL1, EIF4H, GUSB, ITGA5, THRAP3, ADRM1, UBE2H, PRDX1, FAM107B, PSMB1, EFHD1, NUP93, RNH1, KCNN3, MSRA, GBP2
Column: 41598_2021_89810_MOESM6_ESM.xlsx-VENN_designation-Human_ortholog
Caption: Supplementary Information 6

Paper: PMC8209092
